Paper: PMC9977003
Source: Rummagene, which extracts columns of genes from supplementary tables. Genes are given as human symbols even where the study used another organism, and not in the table's order.

Column: pone.0280495.s002.xlsx-Sheet1-GeneAcc
Caption: of 226 DEGs that were upregulated and downregulated in each group is presented in **S2 Table**  A detailed list of 226 DEGs that were upregulated and downregulated in good-quality and poor-quality embryo group.(XLSX)  Click here for additional data file
Genes (607): HLA-DPA1 SYNE3 CDH15 ESPNL NCCRP1 RCSD1 LSP1 AQP8 CTSK RENBP PTPN6 ARHGAP30 SIRPB1 MS4A6A TMC8 MYO1F TMEM41B SLA MVK CCDC154 MYCBPAP IVL MS4A4A NPIPB5 SAMSN1 LYL1 ITGAL ZNF559-ZNF177 COLEC12 PTPRO RAC2 ALMS1 TNFRSF10C CFP ADAP2 IL2RG SLURP1 PLEKHH2 RNF144B CXCR1 FTCD CD1E RNASE2 SPIB TNS4 NOD2 ATF7IP2 VDR UHRF2 RPS6KA1 LITAF TLR1 CDH13 AKAP9 MAN1C1 S100A4 SNX8 CALML5 FAM20C AP1S3 HLA-DQB2 ADGRE1 RBM11 PLEK LAT2 PLA2G7 CD74 RNF157 NFAM1 FCGR2B LRAT CCL4 GPSM3 HLA-DRB1 SELPLG PCSK9 RASGRP4 VAV1 ADGRE5 HSPB8 TCIM LILRA2 MSI1 MYO1G DOCK7 CHN1 ADA2 SIGLEC7 SIGLEC10 ZNF711 AIF1 SULF1 CXCL16 MPZL2 CCR1 MMP9 OLR1 CD37 TNFSF13B CR1 FBP1 TYMP CD53 NRG1 ITGB2 FCGRT KCNJ15 ICAM2 BIN2 TM6SF1 RASAL3 NEDD9 DOK3 NCKAP1L LY9 SPNS3 NPY1R PHOSPHO1 CHST15 HLA-DQA2 IL10RA ADGRG3 PLAUR SCARA5 ANKH SCN3B GMIP TEKT3 FLI1 TAF1D CD79B PTPRC LTC4S CIMAP1B SPRR1A MT1G RASGRP2 CD300LF KLK11 C1orf162 EDN1 PROK2 S100A12 CD44 AQP9 DEF6 AHI1 GRAMD1C CD300A GSDMB CRIP1 TREM2 CD28 CDA C5AR2 TNFSF13 LRG1 CST7 CCNL1 ARRB2 SREK1 CD86 TMEM273 SIGLEC9 LST1 IRF5 MLC1 EFCAB3 RIPK3 ACTN2 SIDT1 SEMA6B JMJD1C S100A2 HLX PTGIR LILRB1 IKZF1 TLR4 VSIR CCL8 CORO1A SLC37A2 CD14 COTL1 SORL1 H4C9 ASIC3 NKAIN1 DGAT2 HMGA2 TESPA1 SLC2A5 NAALAD2 NLRP12 IRAK2 LYN TAGAP S100A8 FAM86B2 MRC1 OSCAR CACNB4 CXCL8 MFNG ADCY4 TOR4A CEACAM3 PTBP2 PAXBP1 WDFY4 TRIM29 TNF ARID3A CSF2RA GRN PDE6G NCF4 NPIPB4 FBXO40 TMEM81 ZDHHC18 C4B FAIM2 CHD1 CD33 IL1B F13A1 CCL3 CD300C PDE10A CXCR2 SH2D3C GPR65 FAM174B SIK1 FOLR2 FCAR NLRP6 CCR7 CTSH RGPD5 SERPINA1 HCAR3 NEDD4 REV3L GIMAP6 RGL3 MMP25 P2RY6 MILR1 ADGRE2 NINJ2 SLC43A2 IL6 LAPTM5 IGDCC4 S1PR4 CYP2S1 ARHGEF33 FCN1 ADAM8 UNC93B1 PRRX1 HCST XKR8 TYROBP PERP LGMN TREM1 USP34 CHI3L1 S100A9 MS4A7 C2 TMEM178A CHI3L2 LILRB5 DHCR7 FGFR3 DCSTAMP FMNL1 TNFAIP2 CLEC10A RIN3 HMOX1 ANXA8 NINJ1 OVGP1 SYK SIRPB2 CCDC150 IL21R B3GNT7 ST14 SLCO2B1 GPR132 ARHGDIB FFAR2 PADI2 ARHGAP9 ARRB1 PNLIP FGD3 AOAH MPEG1 CD163 CRYBB1 OXER1 GNGT2 MAPK15 NOTCH1 SIT1 LCK ACSM3 SCGB3A1 TBXAS1 LOC400499 ICAM1 FCGR3A ABCA5 GPNMB SNX20 CFD TESMIN GOLGA6L4 TDRD10 LENG8 U2AF1 CLEC4M TACSTD2 MARCO CCDC180 SLC11A1 SDS ZNF518A PKP1 LOC102724200 HMGN5 CDH1 ATL1 DHRS3 SLC25A27 GNA15 VNN2 SFRP1 FYB1 CLK1 DUSP2 NPY LILRB4 CMKLR1 ZMAT1 RBM24 ICAM3 SECTM1 GNG2 FCER1G LCP1 PRR5L CLDN3 PPBP MNDA PLD4 CYP1B1 C1QB RHOG TREML2 SELL TMEM125 HCLS1 ZNF467 DST C5AR1 TPSB2 C2orf66 NLRP3 KRT5 PREX1 FAM110A POU2AF1 TRIQK PADI4 KCNAB2 HR OPRL1 KCNN4 CCDC169 ITGAX PRSS36 ALPL ITGAM CD209 SYNM VENTX STARD8 LAIR1 SMLR1 CYTH4 GRB14 MGAM PRKCB RGS19 ALDH3B1 CCL17 TGFBI MME VAMP8 FFAR1 CEP95 ECM1 HCK TMEM270 LILRB2 CXCL3 TRH CD4 SASH3 MYO7A CNKSR1 TRIM16 HAMP FPR1 IL16 RNASE3 HK3 NME5 PTGER4 PPFIA4 USP43 FBXO15 FCER2 RBP4 IFITM2 WAS CD1C SCGB1D4 NT5DC3 C19orf38 LILRA6 UFSP1 ABI3 JAML GRIN2C APCDD1L LTB TMEM191C FAM161A CD300E SLC6A9 SPRR2A MARCHF1 HLA-DOA TNFRSF1B PIK3R6 SLC22A1 TBC1D3L CCL22 CD82 NPIPB15 COL16A1 TFEB FGD2 RETN PIK3AP1 SUSD2 PLCG2 CD300LB MRM1 ZFC3H1 LILRA1 CCL3L3 HAVCR2 RNASE1 MZB1 GOLGA8A GFRA2 NLRC4 ZNF28 PNPLA7 CSF1R PRMT2IP KMO BTNL8 LGALS9 NPL FXYD5 CX3CR1 IFI30 BTK GMFG RIIAD1 CH25H DYSF PLB1 ZNF300 RAB7B ATP2A1 HLA-DRA CHP2 IL18RAP C3AR1 C1QTNF4 ZNF334 CSF3R C16orf54 SAXO2 IL1RN TNFRSF18 LRRC25 DOK2 FEM1C NPIPA1 ADCY7 SFN DNA2 DPEP2 GARIN1A PTAFR LFNG TLR8 SMAP2 CMTM2 SLC19A2 RNASE6 SIDT2 CLC MAFB CEACAM4 ACOT11 LGALS12 CACNA2D4 PCM1 RAPGEFL1 NBPF9 C2orf92 PI3 CMTM1 HRH2 PIK3CG SCG2 CSF2RB FGR CYP27A1 ATP13A2 MVD SLC22A31 IL10 GPR137C TIMD4 LDLRAD4 OSM CSK HLA-DRB5 PLAU LY86 SIGLEC1 HEXIM2 TMC6 POU2F2 MEFV TBC1D2 BCL2A1 LY96 APBB1IP PECAM1 OGA CCL2 HAS1 CYBA GLT1D1 IL1A FSD1L ARL5B SIRPA NCF1 HLA-DQA1 KYNU GPRC5C FCGR2A TSPAN33 VSIG4 SLC7A7 F3 UCP2 ALOX5AP SPI1 CD68 IL12RB1 PARVG LIPE CD180 ZNG1C FCER1A PLCB2 RIPOR2 PSME4 LILRA5 C1QC PLA2G2D FAM20A ACP5 MRPL4 FERMT3 ZNF678 GOLGA8B CCL4L2

Column: pone.0280495.s002.xlsx-Sheet1-GeneName
Genes (603): CLDN3 SIGLEC9 TMEM273 TCIM FGFR3 IFI30 OSM SIGLEC1 ATP13A2 S100A9 CD209 LILRB2 CEP95 CD300C CTSK NPIPB5 CX3CR1 POU2F2 SEMA6B RIPK3 CCL8 CTSH SLC7A7 CFP NFAM1 LENG8 FAIM2 NPL TACSTD2 SULF1 JAML CCR7 CD163 C16orf54 TMEM81 HAVCR2 SIDT1 MAFB CXCR1 CD180 DHRS3 GFRA2 RGS19 CIMAP1B TNF PERP ARL5B CR1 LRAT KCNN4 RBP4 SLC2A5 ZDHHC18 HLA-DRB5 SERPINA1 TNFRSF18 ZNF678 PAXBP1 VENTX IL6 C1orf162 APCDD1L BTK DOCK7 CCL22 FLI1 TNS4 SYNM CCDC150 SLC22A1 TYROBP CCL3L1 GPNMB FGR USP34 VSIR CSK AIF1 CCL2 CD33 OLR1 FCER2 PLA2G2D ZFC3H1 FFAR1 IGDCC4 AP1S3 PIK3R6 MZB1 C2 ZNF28 PIK3CG MYO7A LFNG CXCL8 CSF3R MRPL4 SYK RNASE2 MEFV FPR1 CD79B ALOX5AP FERMT3 PSME4 CALML5 RENBP HLA-DQA1 ACSM3 PCM1 FFAR2 LTB FCGRT BCL2A1 RNF157 ECM1 TRIM29 LILRB1 SNX20 ADA2 ITGAX ABI3 GOLGA6L4 RGL3 SMLR1 SIK1 HLA-DRB1 LDLRAD4 SPI1 SLURP1 RAC2 PLEK DEF6 NCCRP1 ADGRE2 KCNJ15 ARRB1 PREX1 RAPGEFL1 TFEB SLC19A2 S1PR4 LTC4S NINJ2 SLA PLA2G7 CH25H ACOT11 SCN3B S100A8 TNFRSF10C GPR65 LYL1 DOK2 CDA LILRA5 STARD8 OPRL1 HAMP HMGA2 ZNF559-ZNF177 GLT1D1 GMFG TEKT3 NRG1 LCK FGD2 SPNS3 FMNL1 RNASE1 POU2AF1 GPSM3 LCP1 DPEP2 FCAR ICAM3 IVL SLC25A27 NT5DC3 CNKSR1 SFRP1 NLRP6 CHD1 RCSD1 TIMD4 CDH13 UHRF2 ARID3A FCGR2A OXER1 RNF144B SELPLG SORL1 SPIB CCDC169 VAMP8 LRG1 GOLGA8A LY9 ALDH3B1 CSF2RB IL1A TNFAIP2 CD86 SCG2 AQP8 CD82 FTCD SREK1 LILRA2 AKAP9 HLA-DRA SPRR2A C4B HMGN5 NME5 S100A12 FCGR3A ZNF300 TMC8 UNC93B1 IL12RB1 DGAT2 ARHGEF33 DCSTAMP CD300A TOR4A TBXAS1 CORO1A C1QC FOLR2 CMTM2 PLEKHH2 SDS LILRB5 EFCAB3 LAPTM5 IL10 RPS6KA1 SFN FEM1C SLC11A1 PADI2 PDE6G TAGAP SLCO2B1 RASGRP2 FAM110A LST1 DYSF CCDC180 LY86 ADCY7 MRC1 GPRC5C SIGLEC7 LGMN TM6SF1 CYBA ITGAL CCNL1 HLA-DQB2 CACNB4 TGFBI GIMAP6 PRMT2IP FAM161A MGAM CYTH4 ADAP2 TMEM191C PARVG ZMAT1 CYP27A1 SIRPA RASGRP4 CCR1 CEACAM4 HRH2 ADGRG3 S100A4 RNASE6 MARCO CD74 CCL3 TBC1D3L TPSB2 GRN DHCR7 CXCL3 MNDA NPIPB15 PLB1 PTGIR IL18RAP NPIPA1 IRAK2 HMOX1 RIPOR2 GNG2 SAMSN1 FBXO40 JMJD1C ACP5 CACNA2D4 TRIQK PECAM1 FAM86B2 C1QTNF4 HEXIM2 C1QB PLAUR SIT1 CSF2RA PPFIA4 SPRR1A TNFRSF1B PTBP2 SAXO2 FBXO15 FSD1L VNN2 RAB7B COLEC12 SASH3 SLC43A2 HLA-DOA CCL4L2 CD28 LY96 CDH1 USP43 OGA TNFSF13 TMC6 SIGLEC10 CST7 PTGER4 PCSK9 UFSP1 CEACAM3 VAV1 B3GNT7 ITGAM ADGRE5 ATP2A1 AQP9 TSPAN33 MYO1G MPEG1 LRRC25 GMIP CHN1 LILRB4 PTAFR SIDT2 GPR137C NPY GNA15 COL16A1 C3AR1 ANXA8 C5AR1 PRKCB PLD4 FAM20A DNA2 CDH15 MS4A7 LILRA6 MILR1 MYCBPAP CHP2 BTNL8 MYO1F IL2RG C2orf66 CD300LF NKAIN1 MME RIIAD1 NCF4 LAIR1 CSF1R MT1G CFD CHST15 DUSP2 KMO PRRX1 CD68 PPBP ZNF334 KYNU CXCR2 CD300E SELL GPR132 CD44 DOK3 TRIM16 FAM174B MRM1 NEDD9 RBM24 IKZF1 TREM1 WAS FAM20C RASAL3 CYP1B1 ALPL KRT5 OSCAR ZNF467 CRIP1 PLCB2 XKR8 NLRP12 SMAP2 SLC37A2 SCGB3A1 CMKLR1 ADAM8 NOTCH1 NAALAD2 TNFSF13B TESMIN RETN COTL1 CCL4 CD4 GOLGA8B NLRP3 TLR8 CYP2S1 MS4A4A GRAMD1C HLA-DQA2 CRYBB1 PDE10A ALMS1 PI3 TAF1D GRB14 MPZL2 PLAU TMEM125 MVD CD1C ESPNL TMEM41B PNLIP CD300LB SUSD2 CD14 ATL1 PADI4 TDRD10 H4C9 PROK2 TBC1D2 BIN2 VDR PNPLA7 LAT2 RBM11 RGPD5 MVK P2RY6 IFITM2 SLC22A31 MAN1C1 ASIC3 RIN3 HCK TMEM178A LSP1 CD53 TREM2 HLX IL1RN MFNG MMP25 SCGB1D4 NBPF9 ICAM2 UCP2 IRF5 CXCL16 SNX8 U2AF1 OVGP1 CCL17 ST14 LIPE NEDD4 SH2D3C ZNF518A VSIG4 ARHGAP30 ADGRE1 TESPA1 CD1E MLC1 SECTM1 FCN1 GNGT2 MMP9 REV3L PTPRO ARHGDIB F13A1 LITAF KLK11 ICAM1 APBB1IP PHOSPHO1 ACTN2 SCARA5 NINJ1 FCGR2B LGALS12 WDFY4 PRR5L ARRB2 C5AR2 TMEM270 PRSS36 NLRC4 SYNE3 LILRA1 TREML2 TLR1 CLEC10A ZNF711 NPY1R PIK3AP1 ABCA5 PTPRC NOD2 FYB1 NCKAP1L HLA-DPA1 FXYD5 CLK1 SIRPB2 HCLS1 AOAH CCDC154 PTPN6 CHI3L2 CMTM1 HK3 TRH ADCY4 EDN1 ARHGAP9 ATF7IP2 FBP1 HR RHOG LGALS9 PLCG2 HCST MS4A6A LYN SLC6A9 MSI1 ANKH IL16 IL21R GRIN2C CHI3L1 KCNAB2 PKP1 IL1B HAS1 C2orf92 HCAR3 SIRPB1 TLR4 CLEC4M RNASE3 GSDMB HSPB8 CLC CD37 AHI1 NPIPB4 NCF1 IL10RA DST FGD3 FCER1A GARIN1A TYMP MAPK15 C19orf38 ITGB2 FCER1G S100A2 F3

Column: pone.0280495.s001.docx-0-Unnamed_0
Caption: list of DEGs. Primers were designed using the Primer3 primer-design program (version 0.4.0; http://bioinfo.ut.ee/primer3-0.4.0/) (**S1 Table**)  Primer sequences used for real-time qPCR.(DOCX)  Click here for additional data file
Genes (12): CYP27A1 MYD88 CCL4 BCL2A1 CDH13 TAB1 MAP3K7 TNF ITGB2 CSF1R CTSH SERPINA1
